Paper: PMC5842526
Gene lists read by software from the paper's tables and supplementary files (Rummagene). Names were converted to human gene symbols, whatever the organism studied; row order is not kept.

Column: 13045_2018_581_MOESM1_ESM.xls-pEGFPvshPRL3_Gene_p_0_05-Gene
Caption: for the survival of AML cells overexpressing PRL-3 phosphatase in the isogenic pair of TF**1**  Table S1. Genes critical for survival of PRL-3 high AML cells revealed by Mission shRNA library screening. (XLS 246 kb)
Genes (773): AARSD1 ABCF3 ABHD17B ABHD6 ABR ACE2 ACOT7 ACOX2 ACRV1 ACSF2 ACSL1 ACSL4 ACSM6 ACSS2 ACVR1 ADA ADAM17 ADAM21 ADAMTS19 ADGRE3 ADGRG6 ADPRHL1 ADRB3 AEN AFF4 AGA AGK AHI1 AHSG AIFM3 AIMP2 AK1 AK9 AKR7L AKT2 AKT3 ALCAM ALKBH5 ALPK2 ALPL AMOTL2 ANG ANGEL1 ANKFY1 ANKRD27 ANLN ANP32B AP1M1 AP4M1 APOL2 AQP3 AR ARFIP1 ARHGAP1 ARHGAP18 ARHGAP22 ARHGAP31 ARHGEF10 ARHGEF10L ARHGEF11 ARHGEF15 ARL13B ARL5B ARL6 ARMC2 ARPC3 ASAP2 ASAP3 ASPN ATG10 ATOX1 ATP1A1 ATP1A2 ATP6V1E1 ATP6V1G3 ATP7B ATXN10 AXIN1 B4GALT3 BACE2 BBS7 BCL2L14 BCL6B BECN1 BFSP2 BID BIRC5 BMP1 BMPR1A BRMS1 BTG3 C14orf93 C1orf141 C8orf34 CA2 CA4 CAB39L CACNA1C CACNA1E CACNG8 CADM2 CALR CAMK2A CAMTA2 CAND2 CAPN7 CARHSP1 CASKIN1 CATSPERD CBLC CBX6 CCDC148 CCDC50 CCDC57 CCT3 CD209 CD2AP CD4 CDC42EP3 CDC5L CDK14 CDK17 CDKN1B CDS2 CDYL2 CEACAM5 CES1 CES3 CFAP300 CFAP57 CFAP70 CFB CGNL1 CHM CHRNA9 CIB1 CKAP5 CLCA2 CLCN6 CLCN7 CLEC11A CLIC4 CLIP3 CNBD2 CNIH3 CNTROB CORO1B COX11 CP CPED1 CPSF4 CRB3 CREBZF CREM CRLS1 CRYGS CSNK1G2 CTAGE1 CTBP2 CTCF CTLA4 CTRB2 CTSZ CUEDC2 CUZD1 CXCL14 CXCR3 CYB561A3 CYB5R1 CYB5R4 CYP11A1 CYP2C18 CYP2R1 CYP7A1 CYTH1 CZIB DAAM2 DAGLB DAP3 DARS1 DBI DCAF4 DCTD DCUN1D3 DCUN1D4 DDB1 DDX11 DDX39B DENND1B DENND5B DENR DGCR2 DHX37 DICER1 DKK4 DNAAF8 DNAH17 DNAI2 DNAJB7 DNAJC19 DNASE2B DOCK1 DRAP1 DRG1 DSCC1 DUSP26 DUX1 DYNLL1 DYNLRB1 DYNLT1 EBNA1BP2 ECD ECI1 EEF1D EEF2 EIF4EBP2 EIF5 EIF5A EMC7 ENO1 ENO2 ENPP5 ENSA EPB41L2 EPB41L3 EPB41L4B EPHX2 EPS8 ERGIC1 ERMP1 ESD ESRRB EVA1A EXTL2 F3 FAAH2 FABP4 FAM110D FAM124B FAM86B1 FAS FBXO17 FBXO39 FIG4 FIGNL1 FLNC FMO1 FNTA FOXE3 FOXP4 FPGS FRAT1 FRAT2 FXYD5 GABBR1 GADD45A GADD45G GAGE6 GAL GALNT17 GANAB GCG GCH1 GIPC1 GJB7 GLG1 GLT8D2 GMDS GNAT1 GNS GOLT1B GPALPP1 GPR151 GPR21 GPR27 GPX5 GREM1 GRP GRPEL2 GSS GTF2H3 GTF3C2 GTF3C3 H1-3 H4C11 H4C13 H4C8 HCN3 HCRTR2 HDC HES4 HESX1 HEY1 HEYL HFM1 HIC1 HINT2 HLA-F HMGA1 HMX3 HNF1B HNF4A HNRNPH2 HNRNPL HOXA7 HOXB6 HOXB9 HOXC11 HOXD10 HRH2 HSD17B4 HSD17B6 HSF5 HSPA12B HSPA14 HSPA2 HSPA8 HTR3B HYAL2 IFIT1 IFT57 IKBKG IL13RA1 IL38 IMPG2 INA INPP5B INTS7 IQGAP2 IRF5 IRGC IRX2 ITGAV ITGBL1 ITIH5 IZUMO1 JADE1 JMJD6 KANK3 KCNA10 KCNB1 KCNE2 KCNE3 KCNE4 KCNH1 KCNIP1 KCNJ13 KCNK10 KCNK7 KCNMB2 KCNN2 KCNQ1 KCNQ3 KCNS3 KCTD8 KDSR KEAP1 KHDRBS3 KIF15 KIF3B KISS1R KLF13 KLHDC4 KLHL28 KLHL42 KMT5A KNTC1 KPNA2 KREMEN2 KRT6C KRTAP13-3 LAMTOR5 LARS2 LEAP2 LHX9 LIMD2 LINGO1 LITAF LIX1 LMBR1L LMNTD1 LMO1 LOX LPAR1 LPO LRRC7 LTA4H LY6H LYL1 LYZ LYZL2 MAEA MAGEA6 MAGEB1 MAGEB4 MAGI3 MAMDC2 MBIP MBL2 MBOAT1 ME3 MED25 MEIS2 METRN MGAT1 MLANA MLKL MMP15 MMP2 MMP28 MNAT1 MOCS3 MORN4 MPLKIP MPPED2 MPZL1 MRGBP MRGPRX1 MRGPRX4 MRM3 MRPL17 MRPL19 MRPL23 MRPS5 MS4A13 MS4A2 MTA3 MTRR MVB12B MYL4 MYO1A N4BP2L1 NACC1 NADSYN1 NAP1L4 NARF NCOA1 NELL2 NEMP1 NFASC NFE2L1 NFX1 NHLRC2 NIBAN3 NKX2-1 NKX3-2 NMI NOA1 NOBOX NONO NOP2 NOVA2 NPAP1 NPFFR2 NPNT NR1D2 NR1I2 NR2E1 NR5A1 NSUN6 NTSR2 ODAPH ODF2L OPTC OR1S1 OR2S2 OR4D11 OR5V1 OTULINL OVCH2 OXNAD1 P4HA2 PA2G4 PABPC4 PAK2 PAM16 PARK7 PAX4 PAX8 PBLD PCDHGA3 PCYOX1L PDCD5 PDE2A PDE6C PDE8A PDILT PDPN PEG3 PEPD PEX1 PGLYRP1 PHF21A PHYH PIGH PIP4K2A PIPOX PLAC8L1 PLP2 PLPP3 PNLDC1 PNLIP PNMA1 PODXL POGK POLQ POLR2G POSTN POU2F1 POU2F2 PPIA PPIP5K2 PPM1H PPOX PPP2R2D PRAMEF7 PROCA1 PRR5 PRRG4 PRSS38 PRTG PSMB7 PSTK PTDSS2 PTGER2 PTGES2 PTGIS PTMA PTRH1 PYHIN1 RAB32 RAB35 RAB3A RAB3GAP2 RAB40C RAB42 RAB7A RAB8A RACGAP1 RALYL RAP2C RAPGEF1 RARS2 RASIP1 RASSF6 RASSF9 RBPJL RCBTB2 REC8 RER1 REST RETREG1 RFTN1 RGL4 RGPD5 RGS1 RIMS2 RIOK3 RNF138 RNF145 RNF182 RNF41 RP1 RP2 RPL19 RPS21 RPS6 RUNX1T1 SAR1B SASH1 SATB1 SCAMP5 SCGB1D2 SCLT1 SCML2 SCP2D1 SCRG1 SDC3 SEC23B SEMA4G SERPINA3 SERTAD1 SETBP1 SETD7 SFRP1 SGMS1 SHANK1 SHARPIN SIGLEC6 SIX6 SKA2 SLC13A2 SLC16A7 SLC18A2 SLC1A6 SLC25A13 SLC25A21 SLC25A22 SLC25A24 SLC2A10 SLC30A8 SLC32A1 SLC34A1 SLC35A2 SLC35C1 SLC38A7 SLC39A14 SLC45A2 SLC4A3 SLC4A7 SLC6A13 SLC6A4 SLC7A13 SLC7A3 SLC7A8 SLC9A9 SLFN5 SLITRK2 SLX4IP SMAD6 SMAGP SMARCA5 SMARCD2 SMCR8 SMG7 SNAPC3 SNF8 SNRPB2 SNX15 SOX13 SPATA31G1 SPCS3 SPESP1 SPG21 SPIN2A SPRR2A SRF SRP9 SRPRB ST7 STAG1 STAP1 STARD8 STEAP2 STEAP4 STOML1 STRBP STXBP3 TAF1A TAF3 TAGLN TARP TBX2 TCEAL4 TCF4 TCF7L2 TCFL5 TCP11L1 TCTN2 TEAD3 TEAD4 TECTB TEK TGFB3 THAP1 TKTL2 TLX1 TM4SF1 TM4SF4 TM7SF2 TMCO1 TMED1 TMED3 TMED7 TMED9 TMEM139 TMEM145 TMEM154 TMEM184B TMEM259 TMEM38B TMEM41A TMEM45A TMPRSS15 TOM1 TPM2 TPP1 TPP2 TPSAB1 TPST2 TRIM17 TRIM40 TSPAN2 TSSK2 TTC31 TTC5 TTLL6 TUBA3D TWIST2 TYMS UACA UAP1L1 UBE2G2 UBL3 UQCRB UQCRC2 UROC1 UROS USF1 USP29 USP7 UTS2 UXS1 VGLL4 VIPR2 VPS29 VTI1A WASF3 WDCP WDFY1 WDR75 WNT10B WNT9A WNT9B XKRX XRN1 YAP1 YBX3 YTHDC2 ZBED5 ZBTB20 ZFP62 ZFPM2 ZFYVE28 ZG16 ZIC1 ZIC2 ZIC4 ZIM2 ZMAT1 ZMAT4 ZNF133 ZNF20 ZNF212 ZNF254 ZNF260 ZNF302 ZNF311 ZNF32 ZNF324 ZNF35 ZNF354A ZNF385D ZNF397 ZNF408 ZNF416 ZNF436 ZNF444 ZNF490 ZNF497 ZNF530 ZNF573 ZNF610 ZNF626 ZNF654 ZNF677 ZNF780A ZNF787 ZNF83 ZNF93 ZNFX1 ZP1 ZSCAN2
